Paper: PMC9483602
Gene lists read by software from the paper's tables and supplementary files (Rummagene). Names were converted to human gene symbols, whatever the organism studied; row order is not kept.

Column: mmc1.docx-0-Gene
Caption: Multimedia component 1
Genes (6): BGLAP, GAPDH, IL10, RUNX2, SPP1, VEGFA
